Paper: PMC6449333
Gene lists read by software from the paper's tables and supplementary files (Rummagene). Names were converted to human gene symbols, whatever the organism studied; row order is not kept.

Column: 41598_2019_42105_MOESM1_ESM.docx-0-Gene
Caption: unrelated Chinese families initially diagnosed with RP were recruited, following the recessive inheritance (Fig. **1**)  Supplementary Table and Figure
Genes (6): KIAA1549 CNGB1 USH2A PRPH2 PDE6B EYS
